Source: Rummagene, which extracts columns of genes from supplementary tables. Genes are given as human symbols even where the study used another organism, and not in the table's order.

Genes (174): STXBP1 RGS7BP AHCYL1 GPM6A PMP2 NAMPT ARCN1 CREG1 EPB41L1 CFL2 CNP CA10 CORO2B SCG2 NAPB AK5 PGM2L1 ANK2 KIAA1549L PYGB FAIM2 DCLK1 PRLR CCDC92 DMTN AKAP11 TSPYL1 SYT13 WDFY1 PTP4A2 NCKAP1 TRIM2 TPM4 ADAM22 FA2H GABRA1 RAB7A GOT1 CAMK2A TMOD2 ATP1A2 NECAB1 USH1C DAAM2 SCG3 YWHAH EEF2 UBA52 GATD3 CBX1 MYO5A CELSR2 SIRPA ARPP19 NDRG2 PSAP NCDN TANC2 CHL1 NREP ZBTB4 SYT1 RPL15 SST GAS7 LOC728392 S100B EFR3B NSG2 PILRB MAPK9 DDX17 CTSB RGS4 AQP4 ITPR1 MRAS FAM120A ZCCHC17 AKAP12 PSEN1 PREPL SLC12A5 PRKCB SDC3 FAM107A OLFM1 SORT1 MAPRE2 GPX3 KIF1A CTSH TPD52 SERINC1 COCH SOBP CARNS1 PNMA1 REEP5 RASD1 TAOK1 QDPR GLUL RPH3A BAG5 ACVR1B KLHL42 MAPK4 SYT4 BSN PDE1B AP2B1 MLLT11 SPOCK2 YWHAB INPP5F SCD5 CDK14 RPRD1A ATP1B2 SCRN1 SLC25A44 FGF1 ATP2B2 CHGB TXNDC15 SNU13 SCD CYFIP2 ZMIZ1 PRDX6 CBX5 PINK1 ZEB1 TMEM163 NRIP3 ITGB8 TCP1 TPP1 DDAH1 WIPF3 SLC24A2 MAPT HSP90AA1 ACTR2 SLC25A23 SPOCK1 HPCAL4 NMNAT2 ARL6IP5 H2AZ2 RNASE1 MOBP PAFAH1B1 MAP2 DIRAS2 NUCKS1 GABBR1 NUAK1 PRKACB TMEM130 ETV1 ATP9A LANCL1 SARAF ST8SIA3 SLC1A3 KIF5C SCN4B DAD1 BCAS1 KCNAB2 LONRF2 EPM2AIP1
Column: 12864_2015_1749_MOESM9_ESM.xlsx-Sheet1-gene

Genes (74): SLC12A5 NREP NCKAP1 GLUL MLLT11 KLHL42 S100B RPL15 NMNAT2 SIRPA CAMK2A SLC24A2 SCG2 BSN LANCL1 SLC1A3 DMTN SPOCK2 CTSB EPB41L1 TPP1 REEP5 TSPYL1 H2AZ2 SCD5 PMP2 CDK14 EPM2AIP1 TRIM2 LONRF2 PSAP GPM6A AK5 GOT1 SCRN1 MYO5A SCN4B KIAA1549L ATP1A2 YWHAB ITPR1 NAPB TANC2 CELSR2 MRAS SERINC1 PGM2L1 ZMIZ1 NECAB1 TMOD2 DDAH1 GPX3 MAP2 ETV1 FAM107A PINK1 KIF1A PRKACB BCAS1 NUAK1 GAS7 NRIP3 QDPR PRKCB GABRA1 DAAM2 HPCAL4 SPOCK1 FAIM2 ACTR2 PREPL KIF5C ATP2B2 ATP9A
Column: 12864_2015_1749_MOESM8_ESM.xlsx-Sheet1-gene

Paper: PMC4521363
